Paper: PMC7083101
Gene lists read by software from the paper's tables and supplementary files (Rummagene). Names were converted to human gene symbols, whatever the organism studied; row order is not kept.

Column: Table_1.DOCX-0-Chemokine_Receptor
Caption: proposed that patients with overactive bladder may further develop HAM/TSP (Santos et al., 2012). **Supplementary Table 1**  Click here for additional data file
Genes (25): ACKR3 CCL1 CCL17 CCL18 CCL19 CCL2 CCL20 CCL21 CCL22 CCL24 CCL25 CCL3 CCL4 CCL5 CCR4 CCR5 CCR6 CCR7 CCR8 CCR9 CXCL10 CXCL12 CXCL8 CXCL9 CXCR4
